Source: Rummagene, which extracts columns of genes from supplementary tables. Genes are given as human symbols even where the study used another organism, and not in the table's order.

Genes (23): GNAS, EXOC2, STX19, RAB10, DYNC1H1, VPS26A, SNX27, VPS13C, LEPROT, ROCK1, EXOC7, DCPH1, DYNC1LI1, TRIP11, ARL14, CCZ1, ACTR3B, EXOC5, EXOC8, PARD6B, STAM, TMED2, LRRK2
Column: JCB_201609035.nxml--Gene_name
Caption: esiRNAs that resulted in a Z-score less than −3 (23 “hits”) are shown in **Table 1**  Gene KD resulting in decreased transport phenotypeACTR3BEXOC2ARL14EXOC7PARD6BEXOC8VPS13CCCZ1GNASLEPROTEXOC5STAMDYNC1H1DYNC1LI1ARMT1STX19LRRK2RAB10VPS26ASNX27TRIP11TMED2ROCK1

Paper: PMC5294788
